Paper: PMC8668229
Gene lists read by software from the paper's tables and supplementary files (Rummagene). Names were converted to human gene symbols, whatever the organism studied; row order is not kept.

Column: jir-14-6719.nxml--Gene
Caption: obtained DEmRNAs (Figure 2B). In the end, 24 inflammatory response-associated DEmRNAs were screened out (**Table 1**)  The Inflammatory Response-Associated DEmRNAs in GSE21257PDPNAXLBST2C5AR1STAB1CXCL9TNFRSF1BCYBBCD48CXCL10LCP2IL10RASERPINE1CLEC5ACCL5OLR1GNA15IL1BMYCPLAURCCL2RGS1FPR1CD14
Genes (24): AXL, BST2, C5AR1, CCL2, CCL5, CD14, CD48, CLEC5A, CXCL10, CXCL9, CYBB, FPR1, GNA15, IL10RA, IL1B, LCP2, MYC, OLR1, PDPN, PLAUR, RGS1, SERPINE1, STAB1, TNFRSF1B
